Paper: PMC12666352
Gene lists read by software from the paper's tables and supplementary files (Rummagene). Names were converted to human gene symbols, whatever the organism studied; row order is not kept.

Column: BLOODA_ADV-2025-017018-mmc1.pdf-0-TLR
Genes (5): TLR6, TLR1, TLR5, TLR8, TLR7

Column: BLOODA_ADV-2025-017018-mmc3.xlsx-TLR_Expression_vs_Genotype-Unnamed_1; BLOODA_ADV-2025-017018-mmc3.xlsx-TLR_Expression_vs_ELN-Unnamed_1; BLOODA_ADV-2025-017018-mmc3.xlsx-TLR_Expression_vs_TP53-Unnamed_1
Genes (8): TLR7, TLR4, TLR8, TLR5, TLR3, TLR2, TLR6, TLR9

Column: BLOODA_ADV-2025-017018-mmc3.xlsx-MHC_class_II_TLR2_Expression-Supplemental_Table_1_Correlated_expression_of_MHC_class_II_transcripts_with_CIITA_in_AML_patients
Genes (11): HLA-DRB1, HLA-DMB, HLA-DRA, HLA-DMA, HLA-DQA1, HLA-DPB1, CD74, HLA-DPA1, HLA-DRB5, HLA-DQB2, HLA-DOA
